Paper: PMC13637411
Gene lists read by software from the paper's tables and supplementary files (Rummagene). Names were converted to human gene symbols, whatever the organism studied; row order is not kept.

Column: v1.xml-Table_1-Molecule
Genes (14): ACE ADGRG1 APOE CD28 CD33 GLP1R HK2 HSD17B4 INPP5D PILRA PLCG2 TMEM119 TREM2 VCAM1
